Paper: PMC7654230
Gene lists read by software from the paper's tables and supplementary files (Rummagene). Names were converted to human gene symbols, whatever the organism studied; row order is not kept.

Column: mmc2.xlsx-Sheet1-gene
Caption: Table S2Differentially expressed genes. The table shows all of the genes identified as differentially expressed (Wilcoxon adjusted p < 0.1) in for the contrasts listed
Genes (412): ABRACL ACAP1 ACTB ACTG1 ACTR2 ACTR3 AGTRAP AHNAK ALDOA ANXA1 ANXA11 ANXA2 ANXA6 AP1S2 APLP2 APRT ARF1 ARF6 ARHGAP45 ARHGDIA ARHGDIB ARL6IP5 ARLN ARPC1B ARPC2 ARPC3 ARPC5 ARRB2 ATP5F1A ATP5F1B ATP5F1E ATP5IF1 ATP5MC3 ATP5ME ATP5PD ATP6V0C ATP6V0D1 ATP6V0E1 ATP6V1G1 BANK1 BCL11A BCL2A1 BCLAF1 BRK1 BTF3 BTG1 CALM2 CALR CAP1 CAPG CAPZB CARD16 CASP1 CCNI CCNL1 CD14 CD22 CD247 CD27 CD37 CD3D CD3E CD44 CD48 CD52 CD53 CD63 CD69 CD74 CD79A CD79B CD83 CD99 CDC42 CEBPB CFL1 CIB1 CIRBP CLIC1 CLU CNBP CNPY3 CORO1A COTL1 COX5B COX6B1 COX6C COX7C CPVL CSF3R CSK CSTB CTSB CTSD CTSH CTSS CYB561A3 CYBA DAD1 DAZAP2 DBI DDIT4 DDX21 DDX24 DDX5 DEK DNAJB1 DYNLL1 EDF1 EEF1B2 EEF1D EEF2 EFHD2 EID1 EIF1B EIF2S3 EIF3D EIF3E EIF3F EIF3G EIF3H EIF3L EIF3M EIF4A2 EIF4B ELF1 ENO1 EPC1 ERP29 EVI2B EVL EZR FCMR FCN1 FCRLA FGL2 FGR FKBP1A FKBP8 FLNA FMNL1 FOS FTL FYB1 GADD45B GAPDH GDI2 GIMAP4 GIMAP7 GLRX GMFG GNAI2 GNAS GNB2 GNG5 GPSM3 GPX1 GPX4 GRB2 GRINA GRN H1-10 H1-3 H1-4 H2AJ H2AZ1 H3-3A H3-3B H4C3 HCK HCLS1 HIF1A HLA-A HLA-C HLA-DMA HLA-DMB HLA-DPA1 HLA-DPB1 HLA-DQB1 HLA-DRA HLA-DRB1 HLA-E HMGB1 HNRNPA0 HNRNPA1 HNRNPDL HNRNPF HNRNPK HSP90AA1 HSP90AB1 HSPA5 HSPA8 HVCN1 ICAM3 ID2 IER2 IFI30 IFITM1 IFITM2 IFITM3 IFNGR2 IKZF1 IL32 IL7R IQGAP1 IRF2BP2 IRF8 ITGB2 JAML JMJD1C JUN JUNB JUND KLF10 KLF2 KLF6 LAMTOR1 LAPTM5 LBH LCK LCP1 LILRA5 LIMD2 LSP1 LTA4H LTB LY6E LYZ MAFB MAP1LC3B MAP3K8 MARCHF1 MIDN MIF MNDA MORF4L1 MPEG1 MSN MT-ATP6 MT-ATP8 MT-ND1 MT-ND2 MT-ND3 MT-ND4 MT-ND5 MT2A MYL12A MYL12B MYL6 MYO1F NACA NAMPT NAP1L1 NCF2 NCOR2 NDFIP1 NDUFA1 NDUFA3 NDUFB9 NDUFS5 NFKBIA NINJ1 NME2 NOP53 NOSIP NPM1 NUP214 OAZ1 OST4 PABPC1 PARK7 PARP1 PCBP1 PCBP2 PER1 PET100 PFDN5 PFN1 PGD PGK1 PHB2 PKM PLAAT4 PLAC8 PLBD1 PLEK PLP2 PNISR PNRC1 POU2F2 PPDPF PPIA PPP1CA PPP1R15A PPT1 PRDX2 PRKCB PSAP PSMA7 PSMB8 PSMB9 PSME1 PTP4A2 PTPN6 PTPRC RAC2 RACK1 RAP1B RASGRP2 RBM3 RBM39 RCSD1 RGS2 RIOK3 RIPOR2 RNASET2 RNF130 ROMO1 S100A12 SAMHD1 SARAF SBDS SCAND1 SDCBP SELENOF SELENOH SELL SEPTIN6 SEPTIN7 SEPTIN9 SERF2 SERPINA1 SERPINB1 SF1 SH3BGRL SH3BGRL3 SLC25A5 SLC25A6 SMDT1 SNX2 SNX3 SOD1 SON SPI1 SQSTM1 SRGN SRP14 SRRM1 SRSF10 SRSF7 SSR2 SSR4 STK17B STX7 STXBP2 SUB1 SUMO2 SUN2 SWAP70 SYNGR2 TAGLN2 TALDO1 TBC1D10C TCF7 TCIRG1 TGFB1 TIMP1 TKT TLE5 TMA7 TMSB4X TNFAIP3 TNFRSF1B TNFSF13B TPM3 TRA2A TRA2B TRAF3IP3 TRAPPC1 TRMT112 TSC22D3 TUBA1A TUBA1B TXN TXNIP TYMP TYROBP UBB UBC UBE2I UBE2J1 UBXN1 UCP2 UPP1 UQCR10 UQCR11 UXT VAMP2 VAMP8 VASP VCAN VPREB3 VSIR XRCC6 YBX1 YPEL5 YWHAB YWHAZ ZFP36 ZFP36L1 ZFP36L2 ZYX

Column: mmc1.docx-0-Immune_Profiling_Markers
Caption: Table S1List of antibodies utilized in this study
Genes (9): CD14 CD19 CD4 CD8A CTLA4 HAVCR2 ITGAE NCAM1 PTPRC
